Paper: PMC5533585 (part 1 of 4)
Source: Rummagene, which extracts columns of genes from supplementary tables. Genes are given as human symbols even where the study used another organism, and not in the table's order.

Column: elife-28257-supp4.xlsx-stats_and_notes-Unnamed_0; elife-28257.nxml--Unnamed_0
Caption: in living cells from each cell line (Figure 6A and Supplementary files 1 and **4**)  Mass spectrometry data related to Figure 6 and Figure 6—figure supplement 1.The green tabs contain all significant hits from the NT and CT BioID tagged activator datasets. Significance was defined as >3 fold enrichment, p-values<0.05 (Students two-tailed t-test), and average spectral counts > 2. The blue tab titled ‘NT hits’ lists the gene names for all hits, specific hits (unique to each tagged activator), and hits shared by at least two datasets, for the NT-activator BioID tagged subunits. The blue tab titled ‘NT Venn’ contains the output from the Venn analysis (http://bioinformatics.psb.ugent.be/webtools/Venn/) of the NT activator interactomes used to generate the network shown in Figure 6B. Proteins found in only one dataset are listed in the excel file, but not shown in the network. The blue tab titled ‘white spheres NT’ highlights (in grey) the four hits that were shared by an activator from each activator family (i.e. BICD, HOOK, and NIN). The orange tab titled ‘CT hits’ lists the gene names for all hits, specific hits (unique to each tagged activator), and hits shared by at least two datasets, for the CT-activator BioID tagged subunits. The orange tab titled ‘CT Venn’ contains the output from the Venn analysis (http://bioinformatics.psb.ugent.be/webtools/Venn/) of the CT activator interactomes used to generate the network shown in Figure 6B. Proteins found in only one dataset are listed in the excel file, but not shown in the network. The orange tab titled ‘white spheres CT’ highlights (in grey) the 21 hits that were shared by an activator from each activator family (i.e. BICD, HOOK, and NIN). The pink tabs contain data that contrast all of the activator hits, combining the NT and CT datasets. The pink tab titled ‘NT-CT combined hits’ contains the gene names that are specific for each termini of each activator or shared between any dataset. The pink tab titled ‘NT-CT combined Venn’ contains the output from the Venn analysis (http://bioinformatics.psb.ugent.be/webtools/Venn/) of all activator interactomes used to generate the network shown in Figure 6—figure supplement 1.DOI: http://dx.doi.org/10.7554/eLife.28257.020
Genes (6): BICD2, NIN, HOOK1, BICD1, NINL, HOOK3

Column: elife-28257-supp4.xlsx-NT_BICD1-Unnamed_0; elife-28257-supp4.xlsx-NT_hits-NT_all
Genes (24): NBN, UBR5, IFT22, INA, ACACA, PCCB, TP53, BRWD1, PCCA, BICD1, MACO1, TUBA8, C4B, DBT, HSPA9, BICD2, KIAA1671, KRI1, DBI, MCCC2, RPL21, PRDX4, RAD50, KRT19

Column: elife-28257-supp4.xlsx-NT_BICD2-Unnamed_0; elife-28257-supp4.xlsx-NT_hits-Unnamed_1
Genes (52): MACO1, USP53, ABI2, HSPD1, NUP88, IFT22, RGPD6, TTC17, KPNB1, ALMS1, LUZP1, SYNJ2, CCDC138, ARF3, TNRC6A, CENPE, DYNC1LI1, SIPA1L3, CEP170B, USP54, TANC1, NEURL4, PKD1L1, MIB1, MAST2, DYNC1H1, DIS3L, GPATCH1, RANGAP1, KIAA1671, RGPD1, EIF4ENIF1, BICD1, CAPZA1, BICD2, RANBP2, TMEM201, HERC2, LRCH2, PLK1, CEP55, TAB1, PLEC, SACK1B, DYNC1I2, NUP62, TMEM131, SVIL, CEP192, CAPZB, DYNC1LI2, TJP2

Column: elife-28257-supp4.xlsx-NT_HOOK1-Unnamed_0; elife-28257-supp4.xlsx-NT_hits-Unnamed_2
Genes (50): NBN, DCTN1, AMER1, RAD50, DYNC1H1, RBM14, LRP2, TNIK, HNRNPH1, PC, FHIP1B, RAB21, LENG8, AKTIP, MCCC2, ARF1, ZNF326, AP4B1, ACACA, PLEC, HSPH1, KIF1B, DYNC1LI1, TMED5, BRPF1, DBT, DHX37, USP54, FBN2, LRP1B, HOOK1, MTPAP, FARP1, HOOK3, TCP1, MTHFD1L, PCCA, FHIP2A, FHIP1A, PCCB, NOC2L, UBR5, UBE3C, HYOU1, KRT19, MCCC1, SLC25A11, KRI1, AASS, ACE

Column: elife-28257-supp4.xlsx-NT_HOOK3-Unnamed_0; elife-28257-supp4.xlsx-NT_hits-Unnamed_3
Genes (46): AASS, YWHAQ, FHIP1A, PCNA, DYNC1H1, ACOT9, IARS2, MTHFD1L, TPM3, DYNC1LI2, RAD50, SNX2, PC, MYL6, FHIP1B, HOOK3, HNRNPH1, DYNC1I2, ABCB7, PCCA, ACACB, CP, RBM14, MCCC1, HYOU1, DYNC1LI1, MCM5, MYH10, ZNF326, AKTIP, RAB21, TUBB2B, PATL1, PCCB, KRT19, KRI1, DCTN1, DLD, ACACA, RCN2, BRPF1, MTPAP, GFPT1, HLCS, HOOK1, ACTG1

Column: elife-28257-supp4.xlsx-NT_NIN-Unnamed_0; elife-28257-supp4.xlsx-NT_hits-Unnamed_4
Genes (78): DNAJA3, PUS1, GNAI3, DNAJB6, AGRN, PKP4, RFC5, PPM1F, LUZP1, TAF2, ETFA, NUP93, LMNB1, PFKM, TUBB6, AASS, MIA3, LONP1, FLOT2, MCM3, APRT, TMEM165, LIPA, LTBP4, SLC25A4, STXBP3, MRPL41, ARHGEF2, GCAT, TUBA1C, GFPT1, ERLIN1, FLOT1, DYNC1H1, GANAB, PCM1, NOMO2, DYNC1LI2, GCLM, PRIM1, ANXA2, RPL7, TSFM, MEN1, ACOT9, ERC1, RBM14, ESYT2, PCID2, RAB3B, RPL35, DHX40, DCTN1, MCU, PRDX4, EIF6, NUP205, HUS1, TUBB4A, GSK3A, ARCN1, ATP1A1, KRT5, WDR3, MSTO1, SLC25A15, ATP6V1H, TIMM44, SENP1, CEP55, XIAP, NIN, MTPAP, DSG2, IQGAP1, MYO1D, PLOD1, GTPBP1

Column: elife-28257-supp4.xlsx-NT_NINL-Unnamed_0; elife-28257-supp4.xlsx-NT_hits-Unnamed_5
Genes (44): CCDC88C, LUZP1, TP53BP2, CEP290, KIAA1671, MAP7D3, CYLD, TMEM131, ZNF598, CEP295, OFD1, DYNC1H1, TTC17, IFT81, RPL19, USP54, KIF14, DYNC1LI1, HNRNPH2, CPAP, SIPA1L3, TOP2A, TNRC6B, CEP97, PRRC2B, TNRC6A, ANKRD26, CAMSAP3, ACE, H4C15, CGNL1, ALMS1, ODF2, MPHOSPH9, CCDC14, SACK1H, IFT74, MIS18BP1, PCNT, NEDD1, CKAP2, NCKAP5L, CENPE, NINL

Column: elife-28257-supp4.xlsx-CT_BICD1-Unnamed_0; elife-28257-supp4.xlsx-CT_hits-CT_All
Genes (179): CYLD, TNRC6C, USP54, STAT3, PAN3, CAPZA1, MACO1, SH3GL1, DOCK4, AAK1, STIL, SH3PXD2B, LIMD1, PPP2R3A, PPM1A, SIPA1L3, CLIP1, SIPA1L2, DBT, TAB1, PCM1, MLXIP, CEP170B, JCAD, VCPIP1, CCDC138, BICD1, ADISSP, RPS6KB1, SIK3, PPFIBP1, CRKL, CNOT4, KRT19, SMG7, AGO3, STON1-GTF2A1L, TRIM25, TAB2, ARHGAP32, UNK, LCP1, PIBF1, TNIK, IFT56, AZI2, C2CD3, NIN, CEP120, TJP2, EIF4ENIF1, IFT81, PIN1, CORO1B, IFT27, ITSN2, IPO8, PTPN23, RASSF8, KIAA1671, BORCS5, CNKSR3, TNRC6B, CSNK1E, ABL2, ARFGAP3, OFD1, ARHGAP12, ARHGAP29, ABI2, KIF14, CEP164, TAB3, GGA1, MIB1, IFFO1, RIBC1, CEP192, RAPH1, SUFU, KIF7, SPATA2, IFT70A, ANXA2, NANS, HERC2, CTTN, ERC1, SSX2IP, KANK2, GRK2, IRAK1, GIGYF2, HAUS5, IFT46, LASP1, BICD2, HGS, TUBB8, SNX18, NFATC3, TBK1, DBNL, TES, CARMIL1, CNN3, TBKBP1, WASL, CC2D1A, TJP1, OCRL, TANK, NADK, DNMBP, CALD1, TTC28, LUZP1, SNX9, CKB, NEDD1, TBC1D31, CFAP97, N4BP2, XRN1, SHB, PDLIM3, PROSER3, CGNL1, IST1, CAPZB, ARFIP2, POLR2B, SNX4, USP53, AGO1, IFT22, HAUS4, SYNJ1, TRIM37, WASF2, SASS6, PDLIM5, SEC24B, WDR83, CEP41, CLINT1, SORBS1, NCKAP5L, PXN, ANKRD26, HSPA2, NCKAP1, SCLT1, CENPE, ENSA, MINDY4, GPBP1, BCCIP, ST7, SPC24, CCDC88C, ARFGAP1, EPS8, METTL2A, TRIP6, PLEKHG1, KIAA0232, IFT74, ENTR1, BTF3L4, TNRC6A, POC5, GPATCH1, FHL1, GGA3, GSK3A, SHROOM3, CEP55, PTPN14

Column: elife-28257-supp4.xlsx-CT_BICD2-Unnamed_0; elife-28257-supp4.xlsx-CT_hits-Unnamed_1
Genes (240): BICD2, SH3GL1, AAK1, RINL, SASS6, TPD52L2, CORO1B, HSD17B4, PTPN23, RAPH1, PEBP1, LASP1, ATG13, CALD1, TJP1, ZC2HC1A, USP15, ANKS1A, EXOSC6, CEP192, ARPC3, TAB1, CUL3, ADISSP, CIAPIN1, NAP1L4, EIF5A, DPYSL5, SLAIN2, ZC3H7A, TRIM25, DPYSL3, ARPC2, DIS3L, TAB3, ARHGAP12, MIB1, GPN1, TTC1, GPBP1, MTMR14, ACTR3, PXN, CCDC85C, NEURL4, KIF7, C1orf198, DPYSL4, CENPE, HBS1L, SORBS1, TRIP6, LIMD1, ARPC5, RPP25L, NFKB1, EIF4ENIF1, PDLIM3, NAP1L1, CSNK1E, BORA, LUZP1, C2CD3, KLHL9, HERC2, NMT1, RTKN, LCP1, RPS6KB1, PCMT1, MAPRE1, CAMSAP1, COPZ1, MACO1, MVB12A, PIBF1, EPS8, CAPZB, EFHD2, CDV3, DDX3X, EIF4H, PIH1D1, SH3PXD2B, OCIAD1, ZNF598, PAIP1, CC2D1A, CNN3, SUGT1, TNIK, MAP4K4, TFCP2, SH2D4A, LSM12, PAWR, PTPN14, WASL, KLHL22, FERMT2, IBTK, ABI2, METTL2A, TRDMT1, ERC1, PPP2R5D, FPGS, CRTC1, CAPZA1, ARHGAP1, TXLNG, IST1, PPP2R3A, NDC80, UBE2M, CCDC50, ST7, PGAM1, AFDN, KATNB1, MTMR9, PLEKHA7, BAIAP2L1, BIN3, PDLIM5, BICD1, FOXO3, GRK2, PSME1, BCCIP, NFATC3, RPAP3, TBK1, GRIPAP1, NUDT5, KIAA1191, AVEN, FCHO2, EIF2A, PPP1R7, CEP41, TLN1, ASAP1, CLINT1, CAMSAP2, EXOSC7, CSDE1, NCDN, MTMR2, DPH5, PPP1R8, NUP43, TBCB, MICALL1, CNN2, EDF1, HROB, CSNK1D, ARFIP2, PPIP5K2, PCBP2, VCL, MAP7D2, DBNL, MAP4K3, PDLIM7, CARD8, TJP2, CTTN, MAGI3, SUFU, TBCE, UBAP1, FHL1, CEP55, PPP1R2, PIN1, CASP9, EIF2D, ANXA2, SERBP1, TES, ARFGAP3, SNCA, LTV1, FXR2, TAB2, ZNF185, PCBP1, BSDC1, EXOSC2, TTF2, SIPA1L3, ITSN1, GARRE1, WRAP73, TSR1, HSPH1, STXBP5, NFX1, OCRL, DNMBP, PDCL3, PATL1, PARD3B, VAPB, PLS3, DPYSL2, GAMT, ALDH1A2, KIAA1217, CHORDC1, NCKAP1, SNX9, STAT3, WDR18, USP53, CCDC138, PDLIM1, EIF3G, ABL2, MTMR6, SYNJ1, NEDD1, GDI2, PDAP1, CD2AP, ATP6V1A, PIN4, POC5, ECE1, ENAH, RRM2, EIF4B, ARFGAP2, SNX4, BAIAP2, WASF2, TANK, DOCK4

Column: elife-28257-supp4.xlsx-CT_HOOK1-Unnamed_0; elife-28257-supp4.xlsx-CT_hits-Unnamed_2
Genes (85): FHIP2B, IFT56, HAUS1, KIAA0232, HAUS4, GPATCH1, ANKRD28, TBK1, ABI2, HOOK1, RBSN, CCT7, NBN, ENTR1, HOOK3, ACACA, PPP6R3, RIMBP3, PEX5, CC2D1A, USP54, WDR62, NFKB1, IFT74, GIT1, PDZRN3, PJA2, EIF4ENIF1, HAUS5, ATG2A, SUFU, ALDH1A2, CEP192, PSMC1, PCCA, KIF1B, PLEC, FAM91A1, WASHC5, SIPA1L3, CAPZA1, DYNC1LI1, SVIL, TJP2, IFT27, MRTFB, CTIF, IFT22, AP4E1, FHIP1B, VPS13C, VPS45, SIPA1L2, AP4M1, KIAA1671, BCCIP, IFT46, ECD, AKTIP, KIF5B, KIF1C, NCKAP1, KIF5C, ANXA2, NFKBIE, PCCB, KLC4, N4BP2, PPP2R3A, KLC1, FHIP1A, NUP43, AP4B1, ARFGAP2, DBT, KLC2, HAUS3, FHIP2A, PPP2R5D, MYL6, RELA, DNMBP, USP47, RAD50, CCT2

Column: elife-28257-supp4.xlsx-CT_HOOK3-Unnamed_0; elife-28257-supp4.xlsx-CT_hits-Unnamed_3
Genes (86): TJP2, SSX2IP, BSDC1, FAM120A, RAD50, TJP1, AAK1, KIF1B, APC, GOLGA5, TBKBP1, OSBPL3, KLC2, ATG2A, HAUS5, GAPVD1, ARHGEF11, FHIP2B, GPATCH1, HOOK1, FHIP1A, MAP7D3, AKTIP, KIF1C, ANKRD28, RELA, WASHC5, NAP1L1, SYNRG, KIAA0319L, CC2D1A, NBN, ACACA, FHIP1B, HOOK3, BCCIP, CEP192, PLEC, ABI2, WDR62, COBL, CCDC88A, BACH2, FHIP2A, BCR, FAM91A1, PPP6R2, ACACB, CAPZA1, ZC3H7A, TPD52L2, TBC1D23, ANKRD52, VPS45, MYL6, PCM1, PPP6R3, WDR83, CEP55, WASF2, NFKB1, CORO1B, KIF5B, KLC4, ALMS1, CPD, WDR11, PHF8, SPAG5, CEP97, SIPA1L3, DLG5, CAPZB, DVL2, PPP6C, LTV1, KRT19, IFT27, NAP1L4, HBS1L, AFTPH, WASHC2C, LUZP1, STRN, CGN, IGF2R

Column: elife-28257-supp4.xlsx-CT_NIN-Unnamed_0; elife-28257-supp4.xlsx-CT_hits-Unnamed_4
Genes (166): RPGRIP1L, BICD1, IFT81, CCHCR1, TNRC6A, CAMSAP2, CKAP2, YTHDF2, SASS6, ACTR1A, HAUS5, MZT2B, KNSTRN, CEP170B, NDC80, SACK1B, CGNL1, MIB1, CEP135, PLEKHG1, ACTR10, OFD1, PRKACB, TEX9, NCKAP5L, CEP192, SVIL, DCTN3, TP53BP2, TRIO, SACK1G, CILK1, TTK, ERC1, BRCA2, USP54, PCID2, SMG7, CKAP5, CIAPIN1, TTLL5, DCTN4, MGA, MEIOC, STIL, MED4, RINT1, XRN1, PDZRN3, CCDC22, CCDC14, CSNK1A1, BICD2, LATS1, SIPA1L3, CAMSAP1, PXN, WDR83, IFT56, CEP95, CC2D1A, SACK1H, LCA5, DCTN2, TXLNG, WRAP73, C2CD3, NUP58, EIF4G2, NEDD1, LIMD1, CCDC57, TBKBP1, KRT19, PIBF1, TBC1D5, PPP1R13B, KIAA1671, C1orf198, ARHGAP21, RNF135, ODF2, PCNT, IFT46, NDE1, SPATA2, IFT74, KRT8, ANKHD1-EIF4EBP3, GSK3A, CEP128, INA, CCDC85C, EIF4E2, ALMS1, TXLNA, SIPA1L2, PROSER3, CPAP, CEP97, CEP152, APC, L3MBTL2, EXOC4, BACH2, SIPA1L1, GRN, ZNF598, CAPZA1, TANC1, PPP2R3A, IFFO2, CCDC138, KIAA1217, CTTN, CEP295, TBC1D31, PRIM1, LUZP1, TTF2, CEP250, DPYSL2, CEP55, CPLANE1, KIF7, NME7, FAM184A, TBK1, HAUS7, TTC28, KIZ, HAUS6, CEP350, CCNB2, IFT70A, VCPIP1, HAUS2, PSMC2, SCLT1, CAPZB, CEP85L, CYLD, LRRCC1, PCM1, ANKRD26, CENPE, TUBA1C, GIGYF2, TNRC6B, KIF14, CCDC77, CEP162, MAP7D3, TUBGCP2, CCDC66, HAUS3, HAUS1, CAMSAP3, HAUS8, CEP20, SPAG5, SSX2IP, DCTN1, CNTRL, NIN, CEP290

Column: elife-28257-supp4.xlsx-CT_NINL-Unnamed_0; elife-28257-supp4.xlsx-CT_hits-Unnamed_5
Genes (124): VPS33B, MAST4, TUBGCP2, KIZ, SCLT1, CNKSR3, MPHOSPH9, CEP97, FAM184A, KIF1B, CEP95, PAN3, NCOR1, STXBP4, CGNL1, TNRC6C, NINL, BMP2K, ZNF598, MICAL3, CCDC88C, CSNK1A1, MTUS1, CC2D1A, DKC1, USP54, DSP, CEP152, TTF2, TTLL5, ARL6IP4, KIF14, TEX9, PCNT, TNRC6B, CEP128, NKAP, SDCCAG8, ALMS1, KIAA1217, CEP20, CCHCR1, HAUS8, TTK, IFT81, PRRC2B, CYLD, PLK1, AGO2, OFD1, AGO3, RBM39, GIT1, PPP1R13B, CEP55, RAVER1, STIL, SAP18, IFT74, GTSE1, TANC1, CENPE, EIF4E2, PKP4, CEP295, ACTR1A, KIAA1671, MIS18BP1, CEP162, CEP290, ABCF1, PIBF1, ODF2L, CEP192, ARHGAP21, RGPD6, NCKAP5L, TROAP, TTC28, BRCA2, VCPIP1, CCDC14, GPBP1, ANKRD26, LUZP1, USP53, JADE3, KIF7, VPS52, HAUS6, GGA2, NDE1, CAMSAP2, CKAP2, GIGYF2, CCDC57, IQCC, DYNC1LI2, MAML1, CNTLN, CAMSAP3, CPAP, COBL, CNOT1, CCDC77, HDAC3, LIMD1, PLEKHG1, CAMSAP1, TNRC6A, SACK1H, NEDD1, LCA5, MEIOC, MZT2B, TRIM37, TSC1, SPAG5, RASSF7, CCDC85C, MAP7D3, SMG7, DYRK1A, RPGRIP1L

Column: elife-28257-supp4.xlsx-NT_hits-NT_Specific
Genes (9): BICD1, RPL21, HSPA9, TP53, INA, TUBA8, DBI, C4B, BRWD1

Column: elife-28257-supp4.xlsx-NT_hits-Unnamed_8
Genes (34): CCDC138, MIB1, ARF3, KPNB1, HSPD1, LRCH2, CAPZA1, NEURL4, BICD2, ABI2, SVIL, RGPD6, SACK1B, TMEM201, CAPZB, NUP88, EIF4ENIF1, USP53, NUP62, PLK1, RANBP2, GPATCH1, RANGAP1, DIS3L, PKD1L1, MAST2, CEP170B, TANC1, TJP2, HERC2, SYNJ2, RGPD1, TAB1, CEP192

Column: elife-28257-supp4.xlsx-NT_hits-Unnamed_9
Genes (19): LRP1B, TMED5, TCP1, FBN2, AMER1, KIF1B, HSPH1, FHIP2A, NOC2L, LRP2, FARP1, ARF1, LENG8, UBE3C, AP4B1, HOOK1, TNIK, SLC25A11, DHX37

Column: elife-28257-supp4.xlsx-NT_hits-Unnamed_10
Genes (18): ABCB7, RCN2, DLD, MYH10, HOOK3, SNX2, CP, MYL6, ACTG1, TUBB2B, IARS2, ACACB, TPM3, YWHAQ, PATL1, PCNA, MCM5, HLCS

Column: elife-28257-supp4.xlsx-NT_hits-Unnamed_11
Genes (67): ANXA2, PCM1, FLOT2, ERC1, NOMO2, RPL7, ARHGEF2, MCM3, XIAP, LIPA, MYO1D, TUBB4A, DNAJB6, NUP205, ESYT2, ATP1A1, KRT5, RPL35, ETFA, TUBA1C, EIF6, ERLIN1, PFKM, PUS1, GNAI3, PRIM1, MCU, LMNB1, GTPBP1, MIA3, HUS1, GSK3A, APRT, IQGAP1, TSFM, TMEM165, TAF2, SLC25A4, WDR3, STXBP3, RAB3B, PCID2, NUP93, RFC5, ARCN1, LONP1, MRPL41, PKP4, GCAT, DSG2, MEN1, MSTO1, FLOT1, AGRN, PLOD1, ATP6V1H, SENP1, DNAJA3, DHX40, TUBB6, NIN, SLC25A15, GANAB, GCLM, LTBP4, PPM1F, TIMM44

Column: elife-28257-supp4.xlsx-NT_hits-Unnamed_12
Genes (32): MIS18BP1, CKAP2, PRRC2B, SACK1H, PCNT, RPL19, MPHOSPH9, ZNF598, CGNL1, CEP295, ANKRD26, HNRNPH2, NINL, CEP97, KIF14, CYLD, IFT81, CEP290, TP53BP2, TNRC6B, CCDC14, CCDC88C, H4C15, CPAP, ODF2, NEDD1, TOP2A, NCKAP5L, OFD1, MAP7D3, CAMSAP3, IFT74

Column: elife-28257-supp4.xlsx-NT_hits-NT_Shared
Genes (16): BICD2, PCCA, KIAA1671, NBN, PCCB, ACACA, UBR5, RAD50, PRDX4, KRI1, IFT22, KRT19, MCCC2, MACO1, BICD1, DBT

Column: elife-28257-supp4.xlsx-NT_hits-Unnamed_15
Genes (19): LUZP1, CEP55, BICD1, TNRC6A, BICD2, CENPE, DYNC1LI1, USP54, DYNC1I2, TMEM131, SIPA1L3, PLEC, KIAA1671, ALMS1, MACO1, DYNC1H1, TTC17, IFT22, DYNC1LI2

Column: elife-28257-supp4.xlsx-NT_hits-Unnamed_16
Genes (32): PLEC, ACE, DBT, FHIP1B, AKTIP, MCCC2, AASS, BRPF1, USP54, HYOU1, KRI1, PC, ZNF326, DYNC1LI1, UBR5, NBN, KRT19, MTPAP, MTHFD1L, PCCA, RAD50, HOOK3, PCCB, FHIP1A, DYNC1H1, DCTN1, MCCC1, HNRNPH1, RBM14, HOOK1, RAB21, ACACA

Column: elife-28257-supp4.xlsx-NT_hits-Unnamed_17
Genes (29): PCCA, HYOU1, DYNC1LI1, BRPF1, PCCB, RAB21, ACOT9, AKTIP, KRT19, MTPAP, HOOK1, RBM14, RAD50, MCCC1, DYNC1I2, MTHFD1L, FHIP1B, ACACA, KRI1, HNRNPH1, FHIP1A, AASS, GFPT1, HOOK3, DCTN1, DYNC1LI2, PC, DYNC1H1, ZNF326

Column: elife-28257-supp4.xlsx-NT_hits-Unnamed_18
Genes (12): NIN, GFPT1, ACOT9, CEP55, DYNC1LI2, MTPAP, AASS, PRDX4, DYNC1H1, LUZP1, RBM14, DCTN1

Column: elife-28257-supp4.xlsx-NT_hits-Unnamed_19
Genes (13): CENPE, DYNC1H1, DYNC1LI1, KIAA1671, TTC17, TNRC6A, LUZP1, TMEM131, SIPA1L3, USP54, NINL, ALMS1, ACE

Column: elife-28257-supp4.xlsx-NT_Venn-Names
Genes (225): PLOD1, YWHAQ, TP53BP2, TIMM44, FLOT1, DHX37, TNIK, AGRN, RGPD6, GFPT1, MIB1, ABI2, RCN2, DBT, BRPF1, TUBB2B, PCCA, CEP192, TMEM165, CEP170B, IARS2, KIF1B, MAP7D3, ETFA, UBE3C, GTPBP1, TCP1, CAPZA1, GCAT, CEP97, AASS, WDR3, DYNC1I2, TUBA8, PLK1, PC, MIS18BP1, CYLD, LONP1, PCNT, PCCB, SYNJ2, KRT19, RGPD1, PRIM1, NCKAP5L, HSPA9, USP53, RAD50, NOC2L, ESYT2, RPL21, IQGAP1, DYNC1H1, HNRNPH1, IFT81, TNRC6B, HNRNPH2, CP, CENPE, GPATCH1, ARF1, RPL35, DLD, CCDC138, APRT, HSPD1, MTPAP, PRDX4, TPM3, MYH10, DBI, RFC5, MCCC1, DIS3L, NUP88, MCCC2, NUP205, PFKM, NBN, CCDC14, PCM1, LIPA, PPM1F, CEP290, CKAP2, PKP4, MYO1D, LRCH2, DHX40, DNAJB6, FARP1, ERLIN1, MYL6, TP53, KPNB1, NEDD1, DCTN1, ZNF598, ALMS1, GSK3A, SIPA1L3, RPL7, ABCB7, CPAP, KRT5, ZNF326, IFT22, TANC1, KIAA1671, CAPZB, LTBP4, CCDC88C, SACK1B, MCM5, H4C15, FHIP1B, PUS1, STXBP3, RPL19, RAB21, MCM3, TUBB6, GCLM, MPHOSPH9, ANXA2, ACOT9, HERC2, MRPL41, C4B, PATL1, USP54, TOP2A, TUBB4A, MIA3, HSPH1, PRRC2B, PCID2, CGNL1, DNAJA3, MCU, SLC25A4, ARHGEF2, SNX2, UBR5, HUS1, KIF14, ERC1, TMEM131, PCNA, XIAP, NUP62, ANKRD26, DSG2, HOOK3, PKD1L1, NINL, MEN1, SENP1, LENG8, EIF6, EIF4ENIF1, LRP1B, MTHFD1L, RBM14, TAB1, PLEC, LUZP1, TUBA1C, HYOU1, NOMO2, TAF2, CEP55, FHIP2A, RANGAP1, CAMSAP3, ACACB, SLC25A15, TMED5, BICD2, RAB3B, NEURL4, ACACA, HOOK1, GANAB, DYNC1LI1, MACO1, FHIP1A, LMNB1, ARCN1, ODF2, LRP2, TTC17, AMER1, HLCS, AKTIP, MAST2, TJP2, NUP93, KRI1, INA, GNAI3, TNRC6A, DYNC1LI2, FBN2, BRWD1, ATP6V1H, ACTG1, ACE, TSFM, NIN, TMEM201, IFT74, MSTO1, SLC25A11, OFD1, BICD1, FLOT2, CEP295, SVIL, RANBP2, ATP1A1, SACK1H, ARF3, AP4B1

Column: elife-28257-supp4.xlsx-white_spheres_NT-Shared_NT_hits_sorted_by_class
Genes (30): RAD50, PCCB, BICD2, DYNC1LI2, PCCA, NBN, BICD1, IFT22, DBT, CEP55, SIPA1L3, PRDX4, PLEC, MCCC2, TMEM131, DYNC1LI1, UBR5, DYNC1H1, KRT19, TNRC6A, KIAA1671, ACACA, LUZP1, CENPE, KRI1, ALMS1, USP54, MACO1, TTC17, DYNC1I2

Column: elife-28257-supp4.xlsx-white_spheres_NT-Unnamed_1
Genes (36): RAD50, RBM14, DYNC1LI2, UBR5, GFPT1, USP54, DYNC1I2, PCCB, NBN, KRT19, HNRNPH1, AKTIP, MTHFD1L, KRI1, PCCA, MCCC2, ACE, DYNC1LI1, FHIP1B, BRPF1, ACOT9, RAB21, DYNC1H1, FHIP1A, AASS, ZNF326, HOOK1, DBT, MCCC1, PLEC, MTPAP, DCTN1, ACACA, PC, HYOU1, HOOK3

Column: elife-28257-supp4.xlsx-white_spheres_NT-Unnamed_2
Genes (22): ACE, DYNC1H1, ALMS1, USP54, KIAA1671, GFPT1, LUZP1, DYNC1LI2, RBM14, TMEM131, NIN, AASS, TNRC6A, MTPAP, ACOT9, DCTN1, PRDX4, SIPA1L3, TTC17, CEP55, DYNC1LI1, CENPE

Column: elife-28257-supp4.xlsx-white_spheres_NT-Unnamed_5
Genes (50): ALMS1, TTC17, MTHFD1L, ACE, RAB21, MCCC1, HYOU1, PLEC, HNRNPH1, TMEM131, AKTIP, KIAA1671, DYNC1I2, ACACA, CENPE, MCCC2, IFT22, BICD1, GFPT1, DCTN1, KRI1, NBN, BRPF1, FHIP1B, CEP55, BICD2, UBR5, DYNC1LI2, MTPAP, RBM14, HOOK3, LUZP1, MACO1, PCCA, FHIP1A, DYNC1H1, PC, TNRC6A, SIPA1L3, RAD50, USP54, KRT19, DYNC1LI1, HOOK1, DBT, ZNF326, AASS, ACOT9, PCCB, PRDX4

Column: elife-28257-supp4.xlsx-CT_hits-CT_Specific; elife-28257-supp4.xlsx-NT-CT_combined_hits-CT_Specific
Genes (45): AZI2, SEC24B, GGA3, PPFIBP1, CFAP97, NANS, CEP164, JCAD, HGS, SIK3, SPC24, AGO1, SHB, IPO8, CLIP1, SNX18, STON1-GTF2A1L, ENSA, IFFO1, CEP120, KANK2, UNK, CNOT4, MINDY4, BTF3L4, ITSN2, RIBC1, BICD1, NADK, GGA1, PPM1A, CKB, ARHGAP29, CARMIL1, TUBB8, SHROOM3, IRAK1, HSPA2, MLXIP, CRKL, ARHGAP32, ARFGAP1, POLR2B, BORCS5, RASSF8

Column: elife-28257-supp4.xlsx-CT_hits-Unnamed_8
Genes (132): NCDN, IBTK, CSNK1D, DIS3L, PATL1, PCMT1, MTMR9, EXOSC7, GARRE1, ARPC2, MAP7D2, FOXO3, MAP4K4, PSME1, TRDMT1, DPYSL3, ZNF185, BAIAP2, COPZ1, SH2D4A, SUGT1, VAPB, EIF5A, RTKN, ECE1, SLAIN2, ARPC3, PIN4, KLHL9, DDX3X, EIF3G, CDV3, LSM12, UBE2M, ACTR3, MTMR6, ENAH, PCBP1, PAIP1, PLS3, CHORDC1, NEURL4, EIF2A, PPP1R2, SERBP1, AVEN, NFX1, CCDC50, OCIAD1, DPYSL5, CRTC1, MAGI3, KIAA1191, MAP4K3, GPN1, TBCE, CNN2, PCBP2, EFHD2, ARHGAP1, PDCL3, MTMR2, PDAP1, PLEKHA7, FXR2, GRIPAP1, TSR1, CASP9, HSPH1, TLN1, RPAP3, USP15, BORA, PGAM1, PDLIM1, TBCB, BAIAP2L1, STXBP5, ZC2HC1A, WDR18, MAPRE1, TFCP2, MICALL1, DPYSL4, FPGS, EXOSC2, DPH5, NMT1, SNCA, CSDE1, PPP1R7, BICD2, BIN3, RPP25L, ATG13, KATNB1, HROB, PEBP1, MTMR14, PDLIM7, ASAP1, EDF1, EIF2D, HSD17B4, ITSN1, EXOSC6, TTC1, PPP1R8, GDI2, MVB12A, VCL, ANKS1A, EIF4H, PPIP5K2, EIF4B, PAWR, NUDT5, ATP6V1A, CARD8, CUL3, AFDN, KLHL22, PARD3B, ARPC5, UBAP1, PIH1D1, FERMT2, RINL, CD2AP, FCHO2, RRM2, GAMT

Column: elife-28257-supp4.xlsx-CT_hits-Unnamed_9
Genes (22): KIF5C, AP4B1, PSMC1, CCT2, DYNC1LI1, NFKBIE, MRTFB, KLC1, PCCB, USP47, RBSN, ECD, VPS13C, HOOK1, PCCA, CCT7, AP4E1, RIMBP3, PJA2, CTIF, AP4M1, PEX5

Column: elife-28257-supp4.xlsx-CT_hits-Unnamed_10
Genes (25): HOOK3, ACACB, ANKRD52, GOLGA5, WASHC2C, GAPVD1, TBC1D23, PPP6C, CPD, OSBPL3, DLG5, ARHGEF11, DVL2, AFTPH, BCR, WDR11, SYNRG, CCDC88A, IGF2R, PHF8, CGN, FAM120A, PPP6R2, STRN, KIAA0319L

Column: elife-28257-supp4.xlsx-CT_hits-Unnamed_11
Genes (50): CCDC66, CEP250, NME7, DCTN2, TXLNA, SIPA1L1, RINT1, SACK1B, CEP135, TUBA1C, EXOC4, NUP58, SACK1G, HAUS7, KNSTRN, ACTR10, CCDC22, ANKHD1-EIF4EBP3, TRIO, DCTN1, CCNB2, NIN, PCID2, GRN, LRRCC1, IFFO2, ODF2, PSMC2, TP53BP2, TBC1D5, YTHDF2, PRIM1, EIF4G2, DCTN3, CPLANE1, CNTRL, KRT8, CEP350, L3MBTL2, HAUS2, MED4, INA, CEP85L, LATS1, MGA, RNF135, CILK1, PRKACB, DCTN4, CKAP5

Column: elife-28257-supp4.xlsx-CT_hits-Unnamed_12
Genes (39): RAVER1, CNTLN, BMP2K, ABCF1, MPHOSPH9, STXBP4, DKC1, VPS33B, PLK1, DSP, MAML1, AGO2, NCOR1, NINL, SAP18, RASSF7, VPS52, SDCCAG8, PKP4, IQCC, DYNC1LI2, GGA2, JADE3, NKAP, ODF2L, RGPD6, GTSE1, TROAP, DYRK1A, HDAC3, PRRC2B, MICAL3, MAST4, TSC1, RBM39, CNOT1, MTUS1, ARL6IP4, MIS18BP1

Column: elife-28257-supp4.xlsx-CT_hits-CT_Shared; elife-28257-supp4.xlsx-NT-CT_combined_hits-CT_Shared
Genes (135): TNRC6B, CEP41, SSX2IP, GPATCH1, EIF4ENIF1, CYLD, POC5, BCCIP, SIPA1L3, WASL, TRIM37, NEDD1, AGO3, IFT56, ARFGAP3, C2CD3, TRIM25, KIAA0232, MACO1, PIN1, USP54, GIGYF2, USP53, DBT, PTPN14, SYNJ1, CNN3, KIF7, PIBF1, IFT27, ARFIP2, HAUS4, SH3PXD2B, ERC1, STIL, PXN, TBC1D31, NCKAP5L, EPS8, SUFU, ST7, HERC2, PDLIM5, ENTR1, PTPN23, OFD1, XRN1, SIPA1L2, CLINT1, TNRC6C, RAPH1, ANXA2, SH3GL1, IFT74, BICD2, PLEKHG1, GPBP1, PDLIM3, BICD1, CEP55, ANKRD26, CCDC138, SNX9, SNX4, WDR83, TJP1, CENPE, IFT46, CCDC88C, CALD1, NFATC3, TJP2, RPS6KB1, OCRL, CORO1B, GRK2, SPATA2, SMG7, ABI2, ABL2, PCM1, TBKBP1, METTL2A, PROSER3, CEP192, CGNL1, PPP2R3A, TAB3, ARHGAP12, SCLT1, CEP170B, TNRC6A, LUZP1, CAPZA1, HAUS5, N4BP2, MIB1, NIN, TES, TANK, GSK3A, DNMBP, PAN3, ADISSP, AAK1, KRT19, WASF2, LIMD1, CTTN, IST1, LASP1, TTC28, IFT70A, CNKSR3, LCP1, CC2D1A, TNIK, KIAA1671, TBK1, TRIP6, STAT3, VCPIP1, TAB1, DBNL, IFT22, NCKAP1, CSNK1E, FHL1, SASS6, IFT81, TAB2, SORBS1, DOCK4, KIF14, CAPZB

Column: elife-28257-supp4.xlsx-CT_hits-Unnamed_15
Genes (109): DNMBP, BICD1, NDC80, SUFU, TRIP6, NAP1L4, CAPZA1, WRAP73, TANK, CC2D1A, ABL2, PIBF1, NFKB1, BICD2, CORO1B, FHL1, PTPN14, NCKAP1, EIF4ENIF1, NAP1L1, LCP1, HBS1L, ANXA2, LASP1, ST7, CCDC138, ERC1, SNX9, SH3PXD2B, NFATC3, TAB3, ZC3H7A, SASS6, PIN1, EPS8, ABI2, TJP2, MIB1, CLINT1, ALDH1A2, C1orf198, BSDC1, CCDC85C, SH3GL1, AAK1, TES, SIPA1L3, MACO1, TNIK, GRK2, ADISSP, PPP2R3A, KIAA1217, SNX4, SORBS1, CENPE, TTF2, ARFIP2, PDLIM5, CAPZB, WASL, PDLIM3, OCRL, CEP192, SYNJ1, GPBP1, TBK1, CTTN, PXN, C2CD3, CSNK1E, NEDD1, DOCK4, IST1, CEP41, DPYSL2, RAPH1, CAMSAP2, LUZP1, LIMD1, PPP2R5D, NUP43, HERC2, STAT3, POC5, DBNL, METTL2A, WASF2, TPD52L2, ARFGAP3, CNN3, TJP1, ARHGAP12, TXLNG, CIAPIN1, USP53, TAB1, TAB2, TRIM25, ARFGAP2, KIF7, PTPN23, CAMSAP1, RPS6KB1, CEP55, LTV1, ZNF598, CALD1, BCCIP

Column: elife-28257-supp4.xlsx-CT_hits-Unnamed_16
Genes (64): FAM91A1, ATG2A, BCCIP, VPS45, FHIP2B, TJP2, NBN, IFT46, KIF5B, ABI2, FHIP2A, HAUS3, IFT22, HOOK1, HAUS5, DBT, RELA, FHIP1A, ARFGAP2, ANXA2, N4BP2, ACACA, SIPA1L3, GIT1, RAD50, FHIP1B, HOOK3, IFT27, KLC4, IFT74, KIAA0232, ALDH1A2, PPP2R3A, KIF1B, IFT56, SIPA1L2, KLC2, USP54, PDZRN3, ANKRD28, HAUS4, CC2D1A, MYL6, NUP43, NCKAP1, NFKB1, PLEC, DNMBP, CEP192, SVIL, AKTIP, PPP2R5D, KIAA1671, HAUS1, EIF4ENIF1, SUFU, GPATCH1, KIF1C, CAPZA1, PPP6R3, TBK1, WASHC5, WDR62, ENTR1

Column: elife-28257-supp4.xlsx-CT_hits-Unnamed_17
Genes (62): KRT19, VPS45, KLC2, ACACA, CEP55, AAK1, APC, ABI2, FHIP1A, LUZP1, MAP7D3, FHIP2A, KLC4, TPD52L2, RAD50, HAUS5, CC2D1A, BCCIP, CAPZA1, PLEC, FHIP2B, PCM1, IFT27, COBL, HBS1L, NAP1L4, SSX2IP, LTV1, KIF5B, WDR83, TJP1, TBKBP1, CEP192, FAM91A1, WASHC5, CEP97, RELA, HOOK3, TJP2, SPAG5, CAPZB, SIPA1L3, WASF2, NFKB1, KIF1C, PPP6R3, HOOK1, BACH2, ATG2A, BSDC1, CORO1B, NBN, MYL6, ALMS1, NAP1L1, WDR62, KIF1B, ZC3H7A, ANKRD28, AKTIP, FHIP1B, GPATCH1

Column: elife-28257-supp4.xlsx-CT_hits-Unnamed_18
Genes (117): SACK1H, CAMSAP1, CYLD, WDR83, TANC1, OFD1, IFT56, CCDC85C, CEP192, ARHGAP21, CAMSAP2, C1orf198, LIMD1, KIAA1671, PDZRN3, NDC80, SMG7, XRN1, IFT70A, TTK, NEDD1, HAUS3, APC, CCHCR1, CGNL1, HAUS6, CEP170B, PROSER3, CEP95, HAUS8, CCDC77, TTF2, BRCA2, LUZP1, CPAP, CEP162, CCDC57, TUBGCP2, TTC28, ZNF598, NCKAP5L, STIL, GIGYF2, MIB1, ERC1, DPYSL2, CSNK1A1, MZT2B, SCLT1, TEX9, RPGRIP1L, CCDC138, PCM1, NDE1, SPAG5, C2CD3, CEP20, SVIL, KIF7, NIN, LCA5, HAUS1, CEP152, TXLNG, TBKBP1, EIF4E2, PPP2R3A, PXN, TNRC6A, CEP55, IFT81, BACH2, CTTN, CENPE, PIBF1, TBK1, SIPA1L3, CKAP2, VCPIP1, CAPZB, PLEKHG1, SPATA2, CEP97, CC2D1A, ALMS1, CEP128, KIAA1217, MAP7D3, CAMSAP3, CEP290, MEIOC, GSK3A, ANKRD26, IFT74, IFT46, CAPZA1, KRT19, HAUS5, CIAPIN1, FAM184A, KIF14, CEP295, PCNT, SSX2IP, TBC1D31, WRAP73, ACTR1A, BICD1, PPP1R13B, USP54, TTLL5, CCDC14, KIZ, SIPA1L2, TNRC6B, SASS6, BICD2

Column: elife-28257-supp4.xlsx-CT_hits-Unnamed_19
Genes (86): KIF7, CC2D1A, CNKSR3, CEP55, KIAA1217, PCNT, COBL, TTK, CEP295, CEP97, TNRC6B, GPBP1, TTF2, CCDC88C, LUZP1, LIMD1, USP54, MEIOC, CKAP2, TNRC6A, ANKRD26, CEP192, TTLL5, IFT81, SCLT1, AGO3, PIBF1, CCHCR1, GIGYF2, FAM184A, HAUS6, CENPE, CGNL1, CPAP, RPGRIP1L, CCDC14, CSNK1A1, MAP7D3, BRCA2, VCPIP1, HAUS8, MZT2B, NINL, PLEKHG1, SMG7, SPAG5, CEP20, ACTR1A, CEP290, IFT74, TTC28, CEP128, CEP152, TUBGCP2, CCDC57, ARHGAP21, TRIM37, CCDC77, KIF14, TANC1, CAMSAP1, PAN3, CAMSAP2, KIF1B, CEP95, USP53, KIAA1671, KIZ, CEP162, TEX9, PPP1R13B, OFD1, GIT1, STIL, EIF4E2, NDE1, NEDD1, CAMSAP3, CCDC85C, LCA5, TNRC6C, ZNF598, ALMS1, SACK1H, CYLD, NCKAP5L
